Source: Rummagene, which extracts columns of genes from supplementary tables. Genes are given as human symbols even where the study used another organism, and not in the table's order.

Genes (1166): A4GALT AARS2 ABCA13 ABCA8 ABCA9 ABCB4 ABCC8 ABCE1 ABCF2 ABHD12B ABHD13 ABRACL ACAA2 ACACB ACKR4 ACOD1 ACSBG1 ACSM2B ACTN4 ACVR1C ACVR2A ADAMTS9 ADH1B AGAP9 AGBL1 AGO2 AGTPBP1 AHCTF1 AHNAK AIFM1 AIMP1 AIP AIRE AK4 AKAP14 AKT1 ALAS1 ALDOB ALG2 ALG9 AMBRA1 AMDHD1 ANAPC5 ANG ANGPTL5 ANK1 ANKDD1B ANKMY2 ANKRD28 ANO4 ANP32D ANP32E ANPEP AOPEP AP1M2 AP3S2 AP4S1 APCDD1L APOA4 APOBEC3H APOF APOL1 ARAP1 ARAP2 ARB2A ARFGEF2 ARFRP1 ARHGAP25 ARID4A ARL13B ARPC3 ARRB2 ARRDC3 AS3MT ASAP3 ASB1 ASCL2 ASF1B ASIC5 ASRGL1 ASTN1 ATG13 ATOH8 ATP10D ATP13A4 ATP2A2 ATP2C1 ATP5MC1 ATP6AP1 ATP6V1B2 ATP6V1E1 ATP6V1H ATXN1 AXDND1 B3GALT1 B3GNT4 B4GALNT1 BABAM1 BBOX1 BBS9 BCAS2 BCL2L12 BCL2L2 BEGAIN BICDL1 BIRC6 BLK BMAL2 BMPR1A BNC2 BNIP2 BOLA2B BORCS5 BRAF BRD8 BRIP1 BTBD10 BTBD16 BTC BTG1 C12orf71 C19orf47 C19orf67 C1orf35 C2orf69 C4orf46 C6orf58 C7 C7orf25 C8G C8orf74 CA2 CA6 CAB39L CACNA1B CACNA1G CACNB4 CACUL1 CACYBP CADPS2 CALHM4 CAMK2N1 CAMP CAMSAP3 CARF CARMIL3 CARS2 CARTPT CASK CBLL2 CCAR2 CCDC166 CCDC17 CCDC24 CCDC40 CCDC85C CCHCR1 CCL16 CCL24 CCL26 CCN2 CCNB3 CCNH CCNY CCR1 CD1C CD274 CD302 CD34 CD38 CD3E CD55 CD68 CDC23 CDC40 CDC42BPB CDHR3 CDHR4 CDK16 CDK17 CDK5RAP1 CDKN3 CDNF CDV3 CEACAM8 CELSR1 CEP19 CEP41 CEP57 CERS2 CES4A CFAP141 CFAP47 CFHR4 CHADL CHCHD4 CHCT1 CHD4 CHD7 CHDH CHGB CHRNB3 CHSY1 CHTF18 CKAP2L CLASP2 CLASRP CLEC12B CLEC3A CLEC7A CLGN CLIC4 CLXN CNKSR2 CNOT1 CNR2 CNTN4 CNTN5 CNTRL COIL COL14A1 COL9A1 COMMD9 COPZ2 COQ10B COQ3 COQ8B CORO2A CORO2B COTL1 COX7A1 CPE CPNE9 CRAMP1 CSNK1G2 CSNK2A1 CST9 CTAG1B CTC1 CTSD CTSE CUBN CUL2 CUL4B CUL7 CUX2 CXCL16 CXCR2 CYFIP1 CYP11A1 CYP19A1 CYP2J2 CYP3A43 CYP4A11 CYTL1 DAPP1 DBR1 DCAF10 DCAF13 DCXR DDC DDR1 DEFB1 DEFB103B DEFB127 DEFB131A DELE1 DENND1B DENND5B DGKH DHCR24 DHX15 DKK3 DLEC1 DMC1 DMP1 DNAJA2 DNMT3A DPYS DR1 DSC1 DSP DTYMK DUSP15 DUSP23 DYNLT3 DYRK4 DZANK1 EEF1A1 EEFSEC EFCAB13 EID3 EIF2AK2 EIF3D EIF5AL1 ELAVL4 ELP3 ELP4 ELP6 EML6 EMP3 ENTREP3 EPAS1 EPB41L2 EPC1 EPHA10 EPHA2 ERC1 ERGIC2 ERICH1 ERICH6 ETFBKMT EVI2A EXD3 EXO5 EXOSC3 EXTL3 FAH FAM110B FAM110D FAM13A FAM153A FAM167B FAM216A FAM43B FANCL FARP1 FBP1 FBXL5 FBXO11 FBXO32 FBXO39 FBXO7 FBXW10B FBXW12 FBXW7 FCAMR FCGR2B FCRL1 FGF22 FHIT FIRRM FKBP1A FLAD1 FLT3 FOXN2 FRG2B FXR1 G3BP1 GAB2 GABARAPL1 GABRD GABRG3 GAK GALNTL6 GAPDH GARIN1B GATC GBP2 GFUS GGPS1 GIMAP4 GJB3 GLI1 GLIPR1 GLTPD2 GLYATL3 GMPPA GMPS GNA11 GNAT3 GNE GNPAT GORASP1 GPKOW GPM6B GPR161 GPR176 GPR19 GPR35 GPR61 GPRASP3 GPS2 GRAMD1A GRIN2C GRK4 GRP GRPR GSS GSTP1 GTF2H1 GYG1 GYPB GYPE GZMB GZMH H1-10 H2AC7 H2BC14 H3-5 H4C1 HAMP HAUS7 HBE1 HBG2 HBZ HDHD5 HECW1 HEG1 HEMK1 HEPHL1 HGH1 HHAT HHLA2 HJURP HK1 HLA-DPA1 HLA-E HLA-F HMCES HMGCL HNRNPA3 HNRNPAB HOXA13 HOXB2 HOXB7 HRG HRNR HS3ST3A1 HSDL1 HSPB7 HSPD1 HTATIP2 HYCC1 HYLS1 ICA1L ICAM2 IDI1 IDNK IFIH1 IFNA5 IFT54 IGFBP7 IL10RA IL17A IL22RA1 IL9 IMP4 IMPDH1 INPP5D INTS10 IPO11 IQCB1 IQCE IRF2BP1 IRF4 IRX5 ITGA2 ITGA2B ITGAX ITGB5 ITK ITPK1 IZUMO3 JAG1 JAK1 JCHAIN JTB KANK4 KANSL1L KAZALD1 KCNB2 KCND3 KCNE3 KCNJ12 KCNJ3 KCNK1 KCNK9 KCNU1 KCTD1 KIAA0586 KIAA0825 KIAA1614 KIF2B KIFC1 KIFC2 KIR2DL1 KLHDC1 KLHL10 KLHL31 KNCN KPRP KRT24 KRT7 KRT81 KRTAP1-3 KRTAP10-11 KRTAP12-3 KRTAP19-1 KRTAP4-11 KRTAP5-10 KRTAP5-8 L3MBTL1 L3MBTL4 LAPTM4A LAYN LBX1 LCA5 LCE5A LCOR LDAF1 LDHA LDLRAD2 LEMD2 LENG1 LIG4 LIMD1 LIN37 LIN7B LIPH LMNB1 LMO3 LMO7 LNP1 LOC100533997 LPAR4 LRMDA LRRC19 LRRC27 LSM1 LUC7L2 LUM LUZP1 LY6G6F LY6H LYPD1 LYPD4 LYPLA2 LYRM4 LYRM7 MAB21L2 MACROH2A1 MAF1 MAGEA9B MAGEB17 MAGEB18 MAGT1 MAN2A2 MAP1LC3B MAP1LC3B2 MAP3K13 MAPRE1 MARK3 MAT2B MAX MBD3 MBD3L1 MBNL2 MBTPS1 MCL1 MCM5 MCM8 MCMBP MCOLN3 MCRIP2 MDH1B ME1 MEAF6 MED7 MEOX1 METTL6 MGAT4A MGAT5 MIA2 MIB2 MINDY3 MISP MLLT11 MNDA MPP4 MRAP MRM3 MROH8 MRPL18 MRPS17 MRPS25 MRPS27 MRPS31 MRPS33 MRPS9 MS4A8 MT1F MT1X MTA3 MTFMT MTG2 MTMR14 MTMR3 MTMR8 MTR MTREX MTTP MTX2 MUC7 MVK MYBPHL MYCT1 MYH2 MZT2A NAA38 NABP1 NADK NAT14 NBPF1 NCMAP NDOR1 NDUFA1 NDUFB7 NELFB NEXN NFRKB NIBAN3 NINJ2 NIPAL2 NKX2-5 NKX3-1 NLRC3 NMNAT3 NMT2 NOP10 NOP9 NOTCH2 NPAP1 NPNT NR1D1 NR5A1 NR5A2 NRG3 NRIP2 NRTN NRXN3 NSD2 NSMAF NSMCE1 NSUN4 NT5C1B NTMT1 NUAK1 NUDT10 NUP214 NUP50 NUP62 NXPE4 NYAP2 ODAD3 OGFRL1 OMD OPTN OR10W1 OR11H12 OR12D2 OR14C36 OR1E1 OR1I1 OR2A25 OR2G3 OR2K2 OR2W1 OR4D11 OR4K15 OR51I1 OR51I2 OR52B6 OR52W1 OR5AK2 OR5B12 OR5D16 OR5D18 OR5F1 OR5H1 OR5K2 OR5P3 OR5T3 OR6C3 OR8D4 OR8H3 OR8S1 OR8U8 OR9I1 OR9Q1 ORC4 OSBPL7 OSMR OST4 OTOP2 OXSM P3H4 PABPC3 PAGE2 PALD1 PALM2AKAP2 PARP1 PARP16 PATZ1 PAX6 PC PCDH19 PCDHA8 PCDHB8 PCGF3 PCIF1 PCNX2 PCOLCE PDCD2 PDE6H PDE7A PDE8B PDK2 PDLIM4 PECR PER1 PERP PET117 PEX11A PEX11G PEX5L PFDN2 PGAP6 PGK1 PGLYRP3 PGM2 PHRF1 PHTF1 PHYHD1 PHYHIP PHYKPL PIGV PIK3C2A PIP4K2B PIR PKD1L3 PKD2L1 PKHD1 PLA2G7 PLAC8 PLCE1 PLCG1 PLCH1 PLCXD3 PLCZ1 PLD4 PLEKHH1 PLEKHM1 PLP1 PLPBP PLPP3 PLSCR2 PLSCR4 PLXDC2 PLXNB1 PMEPA1 PNKP PNLIPRP3 PNMA6A PNMA8B PNPLA8 POMK PON1 POP5 POSTN POU2AF3 PPDPF PPFIBP1 PPIP5K2 PPP1CA PPP1R3A PRAC1 PRAMEF20 PREPL PRKCI PRM1 PROCA1 PROCR PRODH2 PROX1 PRR13 PRR23B PRRC2C PRUNE2 PRX PSAPL1 PSD3 PSG8 PSMD13 PSME4 PSPN PTBP1 PTDSS2 PTK2 PTPN22 PTPRC PYGB PZP QPRT R3HDM2 R3HDM4 RAB11A RAB11B RAB5A RAB6D RAD54B RAD54L2 RALB RALGAPA2 RAMAC RAMP1 RAP1GAP2 RAP2B RARS1 RASSF1 RAVER1 RBBP8 RBL1 RBM27 RBM45 RBM48 RBMY1E RBP7 RCBTB2 RD3L REEP5 REG3A RESF1 REXO2 RFC4 RFX1 RFX3 RGS10 RGS14 RGS6 RHEBL1 RHOT2 RIC3 RING1 RIPPLY1 RIPPLY2 RIT1 RITA1 RNF10 RNF138 RNF148 RNF43 RNGTT RPAIN RPF2 RPS17 RPS18 RPS2 RPS25 RPS27L RPUSD2 RRP36 RSPH14 RTBDN RTL5 RUNX1 RWDD1 S100A14 S100A7 SAA1 SAA4 SAMM50 SAMSN1 SASS6 SAT1 SCAMP4 SCEL SCG3 SCN2B SCN4B SCNN1D SCPEP1 SCTR SDCBP SDR16C5 SEC11A SELENOO SEMA3B SEMA4A SERPINE2 SERPINE3 SEZ6L2 SFT2D1 SFTA2 SGSM3 SH2D1B SH3BGRL3 SH3KBP1 SHC1 SHLD2 SHOC1 SIAH3 SIGLEC7 SIPA1L3 SIRPA SLA SLC13A2 SLC13A5 SLC17A7 SLC22A13 SLC25A21 SLC26A3 SLC30A2 SLC30A4 SLC30A8 SLC33A2 SLC35A5 SLC35D4 SLC35E2B SLC35E3 SLC35F1 SLC43A1 SLC44A1 SLC71A2 SLC75A1 SLC7A13 SLC9A8 SLC9B2 SLCO3A1 SMAD2 SMAD9 SMARCC2 SMO SNN SNX19 SNX24 SNX30 SNX8 SOX30 SOX6 SPC25 SPIN2A SPIN2B SPZ1 SRPX2 SRRM4 SSTR1 SSTR2 SSTR5 SSX1 ST6GALNAC3 STAM2 STAT6 STC1 STIL STIM2 STIP1 STK17A STK32A STK32C STON1-GTF2A1L STPG1 STXBP1 SUCLA2 SULF1 SULT1A1 SULT1C2 SURF6 SUSD1 SV2B SYDE1 SYT11 SYT2 TAF3 TAL2 TAOK1 TAOK3 TAS2R13 TBC1D10A TBC1D31 TBCB TBL1X TCERG1L TDP2 TEKT1 TENT5D TEX15 TEX2 TEX36 TGFB2 TGFBI TGOLN2 THAP10 THAP9 THEM4 THOC6 TIAM2 TIFAB TIMCC TIMM17A TIMP1 TIMP4 TM4SF1 TM4SF18 TMBIM6 TMC5 TMEM120B TMEM139 TMEM156 TMEM168 TMEM17 TMEM178A TMEM184A TMEM190 TMEM200B TMEM236 TMEM238 TMEM255B TMEM260 TMEM267 TMEM8B TMF1 TMPRSS11F TMPRSS15 TMSB10 TNFAIP3 TNFRSF10C TNFRSF13C TNFSF15 TOGARAM1 TOGARAM2 TP73 TPK1 TRADD TRAF7 TRAPPC9 TRARG1 TRDN TREM1 TRH TRIM54 TRIM6 TRIP4 TRMT10B TRMU TSACC TSC22D3 TSPY8 TSPYL6 TSSK6 TTC14 TTC3 TTC33 TTC39A TTC9B TTLL10 TTLL2 TWIST2 TXNDC15 TYMS TYSND1 UBE2E3 UBL3 UBL7 UBR1 UBR4 UCHL3 UGT2A2 UGT3A1 UNC79 UNK UPP2 UPRT UQCRFS1 URGCP-MRPS24 USE1 USP16 USP17L8 USP20 USP22 USP43 USP54 UVRAG VCX3B VIPR2 VMA22 VNN1 VOPP1 VPS26A VPS4A VPS52 VSTM2A VSTM5 VWA8 WDPCP WDR13 WDR41 WDR54 WDR59 WDR73 WFDC6 WNT8A WRAP53 WWC3 XAGE3 XCR1 XK XKRX YIF1A YKT6 YPEL2 ZBTB38 ZBTB6 ZC3H12C ZCCHC4 ZCCHC9 ZCWPW2 ZDHHC15 ZDHHC9 ZFAT ZFP62 ZFY ZMYM4 ZMYND15 ZNF180 ZNF207 ZNF211 ZNF230 ZNF236 ZNF260 ZNF280C ZNF296 ZNF3 ZNF304 ZNF397 ZNF398 ZNF429 ZNF444 ZNF449 ZNF528 ZNF560 ZNF561 ZNF592 ZNF600 ZNF605 ZNF606 ZNF607 ZNF609 ZNF624 ZNF625 ZNF638 ZNF696 ZNF709 ZNF729 ZNF735 ZNF76 ZNF765 ZNF783 ZNF816-ZNF321P ZNF860 ZNF862 ZNF90 ZNRF2 ZP3 ZSCAN9 ZZEF1
Column: ADVS-9-2104979-s001.xlsx-Sheet1-symbol
Caption: report of the animal groups and the viral batches used is provided in Table **S3**  Supplemental Table 2b  Click here for additional data file

Genes (2353): A4GALT AADAC AARS2 ABCA13 ABCA8 ABCA9 ABCB4 ABCC12 ABCC8 ABCE1 ABCF2 ABHD12B ABHD13 ABHD17A ABHD4 ABRACL ABRAXAS2 ABT1 ABTB3 ACAA2 ACACB ACKR4 ACOD1 ACOT1 ACP4 ACSBG1 ACSL3 ACSM1 ACSM2B ACSM5 ACTBL2 ACTN4 ACVR1 ACVR1C ACVR2A ACY1 ADAM23 ADAMTS13 ADAMTS9 ADARB2 ADCK1 ADCY8 ADCYAP1R1 ADD3 ADGRB3 ADGRD1 ADGRE2 ADGRG2 ADGRL3 ADH1B ADORA2A ADPRS AFAP1 AFP AGAP9 AGBL1 AGO1 AGO2 AGPAT3 AGPS AGTPBP1 AHCTF1 AHCYL1 AHNAK AIFM1 AIMP1 AIP AIRE AJAP1 AK4 AKAP14 AKR1C1 AKR1C3 AKT1 ALAS1 ALDOB ALG10 ALG2 ALG9 ALK ALKBH2 ALKBH3 ALPK3 AMBRA1 AMDHD1 AMMECR1 AMN1 ANAPC5 ANG ANGPTL2 ANGPTL5 ANK1 ANK3 ANKDD1B ANKLE2 ANKMY1 ANKMY2 ANKRD16 ANKRD17 ANKRD24 ANKRD26 ANKRD28 ANKRD55 ANKS1A ANKS4B ANO4 ANP32D ANP32E ANPEP AOPEP AP1M2 AP3S2 AP4S1 APCDD1L APH1A APOA4 APOBEC3A_B APOBEC3H APOF APOL1 APP ARAP1 ARAP2 ARB2A ARFGEF1 ARFGEF2 ARFRP1 ARHGAP25 ARHGAP28 ARHGEF15 ARHGEF33 ARHGEF39 ARID4A ARIH2 ARL13B ARL14 ARMC9 ARMCX5 ARMS2 ARPC3 ARPIN-AP3S2 ARRB2 ARRDC3 AS3MT ASAP1 ASAP3 ASB1 ASCL2 ASF1B ASH1L ASIC5 ASPA ASRGL1 ASTN1 ATG13 ATG3 ATG4B ATOH8 ATP10D ATP13A2 ATP13A4 ATP2A2 ATP2B1 ATP2C1 ATP5MC1 ATP5MG ATP5MK ATP6AP1 ATP6V0C ATP6V1B2 ATP6V1E1 ATP6V1H ATP8A2 ATP8B4 ATP9B ATXN1 ATXN3L AXDND1 B3GALT1 B3GAT2 B3GNT4 B4GALNT1 B4GALT1 BABAM1 BACE2 BAGE5 BAIAP2 BBOX1 BBS12 BBS9 BCAS2 BCL11B BCL2L11 BCL2L12 BCL2L14 BCL2L2 BCL7B BEAN1 BEGAIN BEND5 BEX2 BGLAP BICDL1 BIRC6 BLK BLM BLOC1S3 BLOC1S6 BLTP3B BMAL2 BMP7 BMPR1A BNC2 BNIP2 BNIP3 BOLA2B BORCS5 BRAF BRCA1 BRD2 BRD8 BRI3BP BRIP1 BSDC1 BSG BST2 BTBD10 BTBD16 BTBD7 BTC BTG1 BUB1B C10orf67 C11orf58 C12orf71 C18orf32 C19orf47 C19orf53 C19orf67 C1QTNF5 C1QTNF6 C1orf159 C1orf35 C20orf144 C2orf69 C3orf22 C4orf33 C4orf36 C4orf46 C5orf22 C5orf24 C5orf34 C5orf63 C6orf118 C6orf141 C6orf58 C7 C7orf25 C8G C8orf74 C9orf78 CA10 CA2 CA6 CAB39L CABP7 CACNA1B CACNA1G CACNB4 CACUL1 CACYBP CADPS2 CAGE1 CALCOCO1 CALHM4 CAMK2N1 CAMKV CAMP CAMSAP3 CAPN12 CAPZA1 CARD16 CARF CARMIL1 CARMIL3 CARS2 CARTPT CASK CASP7 CAT CAVIN1 CBLL2 CBX1 CCAR2 CCDC137 CCDC14 CCDC15 CCDC152 CCDC166 CCDC169-SOHLH2 CCDC17 CCDC175 CCDC24 CCDC32 CCDC40 CCDC51 CCDC85C CCHCR1 CCKBR CCL16 CCL23 CCL24 CCL26 CCM2 CCN2 CCNB3 CCNH CCNT1 CCNY CCR1 CCSER2 CD163 CD1C CD247 CD274 CD302 CD34 CD38 CD3E CD55 CD68 CD80 CD9 CDC23 CDC40 CDC42BPB CDC42BPG CDC42EP1 CDC42EP3 CDC50A CDC50B CDH10 CDHR3 CDHR4 CDK10 CDK16 CDK17 CDK5RAP1 CDKN2C CDKN3 CDNF CDR2 CDV3 CDYL2 CEACAM21 CEACAM8 CELF3 CELSR1 CENATAC CENPF CEP170 CEP19 CEP41 CEP57 CEP78 CEP95 CERS2 CES4A CFAP141 CFAP418 CFAP43 CFAP47 CFAP57 CFAP65 CFHR1 CFHR4 CHADL CHCHD4 CHCT1 CHD1L CHD4 CHD7 CHDH CHGB CHIC2 CHMP5 CHN2 CHODL CHORDC1 CHP2 CHPF CHRDL2 CHRNB1 CHRNB3 CHST5 CHSY1 CHTF18 CIAPIN1 CIDEA CILP CIP2A CISD2 CKAP2L CLASP2 CLASRP CLCC1 CLCN5 CLDN24 CLDN25 CLDN7 CLEC12B CLEC1B CLEC3A CLEC7A CLGN CLIC2 CLIC4 CLIP4 CLOCK CLPSL1 CLSPN CLVS1 CLXN CMC2 CMKLR2 CMTM4 CNKSR2 CNMD CNNM3 CNOT1 CNOT8 CNR2 CNTN4 CNTN5 CNTRL COA4 COA7 COIL COL11A2 COL12A1 COL14A1 COL21A1 COL2A1 COL3A1 COL4A2 COL4A3 COL4A4 COL9A1 COMMD9 COPS2 COPZ2 COQ10B COQ2 COQ3 COQ4 COQ8B CORO2A CORO2B COTL1 COX7A1 COXFA4 CPA3 CPAMD8 CPE CPN1 CPNE9 CPQ CR2 CRAMP1 CRELD2 CRIPTO CRYBA1 CRYGA CRYL1 CSGALNACT1 CSKMT CSNK1G2 CSNK2A1 CSNK2A3 CST9 CT47A9 CTAG1B CTAGE6 CTC1 CTDSP1 CTH CTNS CTR9 CTRL CTSD CTSE CTSF CUBN CUL2 CUL4B CUL7 CUX2 CXCL16 CXCL6 CXCR2 CXXC1 CXorf38 CXorf51B CYB561A3 CYBC1 CYC1 CYFIP1 CYP11A1 CYP19A1 CYP2C8 CYP2J2 CYP3A43 CYP4A11 CYRIA CYSLTR1 CYSTM1 CYTL1 DAPP1 DAXX DBNDD2 DBR1 DCAF10 DCAF13 DCAF6 DCAF8L1 DCANP1 DCTN6 DCUN1D2 DCXR DDA1 DDC DDIT3 DDR1 DDT DEFA3 DEFB1 DEFB103B DEFB124 DEFB127 DEFB131A DEFB4A DELE1 DENND1B DENND5B DEPDC4 DGAT2L6 DGKD DGKH DHCR24 DHDH DHX15 DIRAS1 DKK3 DLEC1 DLK1 DLL4 DMAC1 DMBT1 DMC1 DMP1 DNAAF3 DNAH14 DNAJA2 DNAJB14 DNAJB6 DNAJC3 DND1 DNMT3A DNTTIP2 DOP1A DPH7 DPYS DR1 DRD2 DSC1 DSC3 DSP DTD2 DTYMK DUSP15 DUSP16 DUSP23 DUSP28 DYNC2I1 DYNLT3 DYRK4 DYSF DZANK1 EBP ECM2 EDC3 EDDM3A EDEM3 EEF1A1 EEFSEC EFCAB13 EFHB EFNB2 EHD3 EHMT1 EI24 EID3 EIF2AK2 EIF3D EIF4A2 EIF5AL1 ELAVL4 ELOVL4 ELP3 ELP4 ELP6 EMC2 EMC7 EML6 EMP3 ENDOD1 ENOX2 ENPP1 ENTREP3 EPAS1 EPB41L2 EPC1 EPHA10 EPHA2 EPHA3 EPHA8 EPM2AIP1 EPS8L1 ERC1 ERGIC1 ERGIC2 ERICH1 ERICH6 ERP27 ERVW-1 ESD ETFBKMT ETNK1 ETS1 EVI2A EVI2B EVL EXD3 EXO5 EXOSC3 EXT1 EXTL3 EYA1 FAAH2 FABP7 FAH FAM110B FAM110D FAM131B FAM13A FAM149A FAM153A FAM163B FAM167B FAM193A FAM216A FAM220A FAM229B FAM241A FAM3C FAM43B FAM78B FAM81A FANCL FARP1 FAS FASTKD5 FBLN5 FBP1 FBP2 FBXL5 FBXO11 FBXO24 FBXO32 FBXO33 FBXO38 FBXO39 FBXO7 FBXO9 FBXW10B FBXW11 FBXW12 FBXW7 FCAMR FCGR2B FCN2 FCRL1 FCRL6 FGD5 FGF2 FGF22 FGFBP1 FHIP1A FHIP2A FHIT FIG4 FIGNL1 FIRRM FITM2 FKBP14 FKBP1A FLAD1 FLII FLT3 FOXA1 FOXH1 FOXI1 FOXI2 FOXN2 FPGS FRG2B FRMD6 FSD1L FSIP2 FTSJ3 FXR1 G3BP1 G6PD GAB2 GABARAPL1 GABBR1 GABRD GABRG3 GABRR1 GAD2 GAGE2A GAGE7 GAK GAL3ST3 GALNT8 GALNTL6 GANAB GAPDH GARIN1B GATC GBGT1 GBP2 GCA GDF2 GDF5 GFUS GGA2 GGACT GGN GGPS1 GHITM GIMAP4 GIT1 GJB3 GLI1 GLIPR1 GLMN GLOD5 GLP2R GLRX GLTPD2 GLUD2 GLYATL3 GMEB1 GMFB GMNN GMPPA GMPS GNA11 GNAT3 GNE GNG4 GNPAT GOLGA5 GORAB GORASP1 GOT1 GPAA1 GPCPD1 GPKOW GPM6B GPR119 GPR151 GPR152 GPR161 GPR162 GPR176 GPR19 GPR22 GPR35 GPR37 GPR61 GPR65 GPR78 GPR88 GPRASP3 GPRC6A GPRIN2 GPS2 GPT GPX7 GRAMD1A GRAMD2B GRHL1 GRID2 GRIN2C GRK4 GRP GRPR GRXCR1 GSK3A GSS GSTO2 GSTP1 GTF2H1 GTF2I GUCY1B1 GYG1 GYPB GYPE GZMB GZMH H1-1 H1-10 H2AC11 H2AC14 H2AC21 H2AC7 H2BC1 H2BC14 H3-5 H3C10 H3C11 H3C13 H4C1 H4C13 H4C16 H4C9 HACD1 HAMP HAND1 HAUS7 HBA2 HBE1 HBG2 HBZ HCRTR2 HDAC8 HDHD5 HECW1 HECW2 HEG1 HELZ2 HEMK1 HEMK2 HEPHL1 HEXA HEXB HFM1 HGH1 HHAT HHLA2 HIBCH HIC2 HJURP HK1 HK2 HLA-DOB HLA-DPA1 HLA-DQA1 HLA-DRB1 HLA-E HLA-F HLTF HMCES HMG20A HMGCL HMGN3 HMOX2 HNF4A HNRNPA3 HNRNPAB HNRNPDL HOATZ HOXA13 HOXA3 HOXB2 HOXB7 HRG HRNR HS3ST3A1 HS6ST1 HSD17B10 HSDL1 HSF1 HSPA1L HSPB7 HSPD1 HTATIP2 HTR1A HTR5A HUNK HYAL3 HYCC1 HYLS1 ICA1L ICAM2 IDI1 IDNK IFIH1 IFIT5 IFNA2 IFNA5 IFNK IFT20 IFT46 IFT54 IFT56 IGFBP7 IGFN1 IGSF3 IKBKB IKZF4 IL10RA IL15 IL17A IL17RA IL22RA1 IL33R IL9 ILF2 ILRUN IMP4 IMPDH1 INAVA INMT INO80E INPP5A INPP5D INPP5J INS-IGF2 INSIG1 INSL5 INSM1 INSYN2B INTS10 INTS5 INTS6 INTU IPO11 IQCB1 IQCE IQCH IRF2BP1 IRF4 IRX3 IRX5 ISLR ITGA2 ITGA2B ITGA6 ITGAD ITGAM ITGAX ITGB5 ITGB8 ITIH2 ITIH4 ITK ITPK1 ITPR3 IZUMO3 JAG1 JAK1 JAK2 JCHAIN JMY JTB KANK4 KANSL1L KAZALD1 KBTBD4 KCNB2 KCND3 KCNE3 KCNE5 KCNJ12 KCNJ3 KCNK1 KCNK9 KCNN2 KCNU1 KCTD1 KCTD9 KEL KERA KIAA0513 KIAA0586 KIAA0753 KIAA0825 KIAA0930 KIAA1614 KIF14 KIF2B KIFC1 KIFC2 KIR2DL1 KIRREL1 KISS1R KLHDC1 KLHDC10 KLHL10 KLHL31 KLHL8 KLK3 KLK4 KMT2B KMT2D KNCN KPRP KRIT1 KRT24 KRT39 KRT7 KRT74 KRT81 KRTAP1-3 KRTAP10-11 KRTAP12-3 KRTAP19-1 KRTAP4-11 KRTAP4-12 KRTAP5-10 KRTAP5-8 L3MBTL1 L3MBTL4 LAMTOR2 LAPTM4A LARGE1 LAT2 LATS1 LAYN LBX1 LCA5 LCE3B LCE5A LCE6A LCOR LDAF1 LDHA LDLRAD2 LEF1 LEMD2 LENG1 LETM2 LGALS4 LGALS9 LIG4 LIMD1 LIMK2 LIMS3 LIN37 LIN54 LIN7B LIPH LLGL1 LMNB1 LMO2 LMO3 LMO7 LMTK2 LNP1 LOC100533997 LOC391322 LPA LPAR4 LPAR5 LPAR6 LRCH3 LRMDA LRRC1 LRRC14B LRRC19 LRRC27 LRRC55 LRRC66 LRRIQ1 LRRN4CL LRRTM2 LRRTM4 LSM1 LTB4R LUC7L2 LUM LUZP1 LY6G6F LY6H LYAR LYPD1 LYPD4 LYPLA2 LYRM4 LYRM7 LYZL1 LYZL6 LZIC MAB21L2 MACROH2A1 MAF1 MAGEA11 MAGEA9B MAGEB17 MAGEB18 MAGOH MAGT1 MAN2A2 MAN2C1 MANEA MAP1LC3B MAP1LC3B2 MAP2K5 MAP3K12 MAP3K13 MAP4K2 MAP4K5 MAPK14 MAPK15 MAPRE1 MARK3 MAS1 MAT2B MATN2 MATN4 MAX MBD3 MBD3L1 MBLAC2 MBNL2 MBTPS1 MCEMP1 MCL1 MCM5 MCM8 MCMBP MCOLN1 MCOLN3 MCRIP2 MDFI MDGA2 MDH1B ME1 MEAF6 MED15 MED26 MED7 MEGF6 MEOX1 MEPCE METTL6 MFAP3L MFGE8 MFSD1 MGAM MGARP MGAT4A MGAT4C MGAT5 MIA2 MIB2 MICU1 MINAR1 MINDY2 MINDY3 MIPEP MISP MLLT11 MMP12 MMP14 MMP20 MNDA MOCS3 MORC3 MORC4 MORN1 MORN4 MPP3 MPP4 MRAP MRM3 MROH8 MRPL18 MRPL45 MRPS17 MRPS22 MRPS25 MRPS27 MRPS31 MRPS33 MRPS5 MRPS9 MS4A5 MS4A6E MS4A8 MSI1 MSMB MSN MT1F MT1X MTA3 MTF2 MTFMT MTG2 MTHFD1 MTHFD1L MTMR14 MTMR3 MTMR8 MTNR1A MTPAP MTR MTREX MTRF1 MTTP MTX2 MUC17 MUC6 MUC7 MVK MYB MYBPH MYBPHL MYCT1 MYH2 MYNN MYO1F MYO3A MYOG MZF1 MZT2A NAA38 NAALADL1 NABP1 NACC1 NADK NALF1 NAP1L2 NAP1L3 NAT14 NBL1 NBPF1 NCAM1 NCBP1 NCKAP5 NCMAP NCOR2 NDFIP1 NDN NDOR1 NDUFA1 NDUFB7 NECAB3 NECTIN4 NEDD4L NEK2 NELFB NENF NEUROD4 NEXN NFIL3 NFKBIA NFKBIZ NFRKB NHLH2 NIBAN3 NINJ2 NIPA2 NIPAL2 NKX2-5 NKX3-1 NLK NLRC3 NLRP1 NLRP13 NLRP3 NMNAT3 NMT2 NOD1 NOL6 NOL7 NONO NOP10 NOP9 NOTCH2 NPAP1 NPAS3 NPBWR2 NPFF NPHS1 NPIPA3 NPM3 NPNT NPRL2 NR0B2 NR1D1 NR4A3 NR5A1 NR5A2 NRAS NRCAM NRG3 NRIP2 NRTN NRXN3 NSD2 NSDHL NSMAF NSMCE1 NSUN4 NT5C1B NT5C1B-RDH14 NTAN1 NTMT1 NUAK1 NUDT1 NUDT10 NUDT6 NUFIP2 NUP214 NUP50 NUP62 NXPE4 NXPH3 NYAP2 NYX OAZ2 ODAD3 OGFRL1 OIT3 OMD ONECUT3 OPTN OR10H3 OR10K1 OR10W1 OR11G2 OR11H12 OR11H2 OR12D2 OR14C36 OR14I1 OR1E1 OR1I1 OR1S1 OR2A25 OR2A5 OR2G3 OR2K2 OR2L5 OR2M5 OR2T1 OR2W1 OR3A2 OR4D11 OR4F3 OR4K15 OR51I1 OR51I2 OR52B2 OR52B6 OR52E4 OR52M1 OR52W1 OR5AK2 OR5B12 OR5B2 OR5D16 OR5D18 OR5F1 OR5H1 OR5K2 OR5P3 OR5T3 OR5W2 OR6B1 OR6C3 OR6C65 OR6C74 OR6F1 OR6Y1 OR7A5 OR7C2 OR7G3 OR8B3 OR8D4 OR8H3 OR8S1 OR8U8 OR9I1 OR9Q1 ORC4 ORMDL3 OSBPL7 OSM OSMR OST4 OTOF OTOP2 OTUB1 OTUD3 OTUD7A OXSM P3H4 P4HA3 PA2G4 PABPC3 PABPC5 PACSIN1 PACSIN3 PAG1 PAGE2 PAIP1 PALD1 PALM2AKAP2 PANX2 PARD6G PARN PARP1 PARP16 PATZ1 PAX5 PAX6 PC PCBP4 PCDH19 PCDHA8 PCDHAC2 PCDHB8 PCDHGC5 PCGF3 PCIF1 PCNT PCNX2 PCOLCE PCYOX1 PDCD1LG2 PDCD2 PDE11A PDE1B PDE6G PDE6H PDE7A PDE8B PDHA1 PDHA2 PDIA6 PDK2 PDLIM4 PDXP PECR PER1 PER3 PERP PET117 PEX11A PEX11B PEX11G PEX5L PFDN1 PFDN2 PFKFB2 PGAP6 PGK1 PGLYRP3 PGLYRP4 PGM2 PGRMC2 PHF14 PHF19 PHF20 PHLDB1 PHRF1 PHTF1 PHYHD1 PHYHIP PHYKPL PIAS1 PIEZO1 PIGL PIGR PIGU PIGV PIH1D2 PIK3C2A PIP4K2B PIP5K1B PIR PKD1L3 PKD2L1 PKDREJ PKHD1 PKNOX1 PLA2G2E PLA2G4A PLA2G4B PLA2G7 PLAAT5 PLAC8 PLAT PLCE1 PLCG1 PLCH1 PLCL1 PLCXD3 PLCZ1 PLD1 PLD3 PLD4 PLEKHA2 PLEKHG7 PLEKHH1 PLEKHM1 PLEKHM3 PLK5 PLOD3 PLP1 PLPBP PLPP3 PLSCR2 PLSCR4 PLXDC2 PLXNB1 PLXNB3 PM20D1 PMEPA1 PMM1 PNKP PNLIPRP3 PNMA6A PNMA8B PNPLA8 POC1B-GALNT4 POGLUT2 POLE3 POLG POLG2 POLI POLR2B POLR2E POMK POMP PON1 POP5 POSTN POTEC POU2AF3 POU3F4 PPDPF PPFIBP1 PPIE PPIP5K2 PPP1CA PPP1R21 PPP1R3A PPP2R3A PPP3CB PPP4R3A PPP6R1 PRAC1 PRAMEF12 PRAMEF2 PRAMEF20 PRAMEF7 PRB1 PRELID3A PRELP PREPL PRKAR1B PRKCG PRKCI PRKD2 PRM1 PRND PROCA1 PROCR PRODH2 PROK2 PROP1 PROX1 PRPS2 PRPSAP1 PRPSAP2 PRR13 PRR22 PRR23B PRR5-ARHGAP8 PRRC2C PRSS8 PRUNE2 PRX PRXL2B PRXL2C PSAPL1 PSD3 PSG8 PSMD13 PSME3 PSME4 PSPN PTBP1 PTCD3 PTDSS2 PTK2 PTPN1 PTPN22 PTPN6 PTPRC PTTG2 PUDP PYGB PYGM PZP QPRT QTRT1 R3HDM2 R3HDM4 RAB11A RAB11B RAB1B RAB3D RAB3IP RAB42 RAB5A RAB6B RAB6D RAD21 RAD51D RAD54B RAD54L2 RAG1 RALB RALGAPA2 RAMAC RAMP1 RANBP9 RAP1GAP2 RAP2B RAPGEF2 RARA RARS1 RASA3 RASA4 RASGEF1C RASGRP2 RASSF1 RAVER1 RBBP8 RBBP9 RBL1 RBM15 RBM17 RBM27 RBM28 RBM4 RBM41 RBM45 RBM48 RBM6 RBMY1E RBP4 RBP5 RBP7 RCAN2 RCBTB2 RCC1L RCC2 RD3L REEP5 REG3A RESF1 REST REXO2 RFC4 RFPL4AL1 RFX1 RFX3 RFX6 RFX7 RGS10 RGS12 RGS13 RGS14 RGS6 RHD RHEB RHEBL1 RHNO1 RHOT2 RIC3 RIMS3 RING1 RIPK3 RIPPLY1 RIPPLY2 RIT1 RITA1 RNASE13 RNASE2 RNASEH2B RNASEL RNF10 RNF113B RNF138 RNF148 RNF166 RNF168 RNF175 RNF180 RNF182 RNF2 RNF212 RNF43 RNGTT RNH1 ROBO1 ROBO2 RPAIN RPF2 RPL35 RPL35A RPN1 RPS17 RPS18 RPS2 RPS21 RPS25 RPS27 RPS27L RPSA RPUSD2 RRP1B RRP36 RSPH14 RTBDN RTCB RTEL1 RTL5 RTL9 RUFY2 RUNX1 RUNX3 RWDD1 S100A12 S100A14 S100A7 SAA1 SAA4 SAMD14 SAMD3 SAMD9L SAMM50 SAMSN1 SAMTOR SAP18 SARS2 SASS6 SAT1 SATB1 SAXO1 SCAI SCAMP4 SCARA5 SCCPDH SCEL SCG3 SCN2B SCN3A SCN4B SCNN1D SCPEP1 SCTR SCUBE3 SCX SDCBP SDHAF3 SDR16C5 SEC11A SEC14L5 SEC23IP SELENOH SELENOK SELENOO SEMA3B SEMA3F SEMA3G SEMA4A SEMA4G SERPINA12 SERPINB5 SERPINB7 SERPINE2 SERPINE3 SERTAD3 SESTD1 SEZ6L2 SFT2D1 SFTA2 SFTPA2 SGK3 SGPP2 SGSH SGSM3 SH2D1B SH3BGRL3 SH3GLB1 SH3KBP1 SHC1 SHLD2 SHOC1 SHROOM3 SIAH1 SIAH3 SIDT2 SIGLEC10 SIGLEC7 SIK1 SIPA1L2 SIPA1L3 SIRPA SKAP2 SKI SKIL SLA SLC10A1 SLC10A6 SLC12A9 SLC13A1 SLC13A2 SLC13A5 SLC17A2 SLC17A7 SLC18A2 SLC1A4 SLC20A1 SLC22A12 SLC22A13 SLC24A1 SLC24A2 SLC25A1 SLC25A21 SLC25A27 SLC25A32 SLC25A47 SLC26A3 SLC27A5 SLC30A2 SLC30A4 SLC30A8 SLC30A9 SLC33A2 SLC35A5 SLC35D4 SLC35E2B SLC35E3 SLC35F1 SLC35F3 SLC38A10 SLC43A1 SLC44A1 SLC44A3 SLC45A3 SLC6A4 SLC71A2 SLC75A1 SLC7A13 SLC9A4 SLC9A8 SLC9B2 SLCO3A1 SLCO5A1 SLFN5 SLPI SMAD2 SMAD4 SMAD9 SMARCC2 SMCO3 SMG6 SMIM21 SMIM24 SMIM3 SMO SMPD4 SNAI2 SNN SNRPB SNTA1 SNTN SNX19 SNX22 SNX24 SNX30 SNX31 SNX8 SORBS1 SOX30 SOX6 SP100 SP140L SPANXA2 SPANXD SPATA22 SPATA24 SPATA31A7 SPC25 SPIDR SPIN2A SPIN2B SPIN3 SPINK5 SPMIP10 SPRED1 SPRR2A SPTA1 SPTLC2 SPZ1 SRP68 SRPX2 SRRM4 SSTR1 SSTR2 SSTR5 SSX1 ST6GALNAC3 ST6GALNAC4 STAC3 STAM2 STAMBPL1 STARD6 STAT6 STC1 STIL STIM2 STIP1 STK17A STK32A STK32C STK39 STKLD1 STN1 STOML3 STON1-GTF2A1L STPG1 STUB1 STX7 STXBP1 STXBP4 STXBP5L SUCLA2 SULF1 SULT1A1 SULT1C2 SULT1C4 SULT2A1 SUPT20HL1 SUPT3H SURF6 SUSD1 SUSD3 SUSD4 SV2B SWAP70 SYDE1 SYK SYNDIG1L SYNE2 SYNJ2BP-COX16 SYNPR SYPL1 SYT11 SYT2 SYT6 SYT9 TAAR5 TACR2 TADA1 TAF1C TAF3 TAF5 TAF7L TAL2 TAOK1 TAOK3 TAS2R10 TAS2R13 TAS2R20 TAS2R46 TAS2R5 TAS2R9 TBC1D10A TBC1D22B TBC1D31 TBC1D7 TBCB TBL1X TBX20 TCAF2 TCERG1L TCN1 TDP2 TECR TEKT1 TENT4A TENT5D TERF2IP TESK1 TEX15 TEX2 TEX261 TEX36 TEX47 TGFB2 TGFBI TGIF2-RAB5IF TGOLN2 THAP10 THAP4 THAP6 THAP9 THEM4 THOC6 THRB THYN1 TIA1 TIAM1 TIAM2 TIFAB TIMCC TIMM17A TIMP1 TIMP4 TK1 TLCD4-RWDD3 TLE4 TLN2 TLR2 TM4SF1 TM4SF18 TMBIM6 TMC5 TMEM102 TMEM120B TMEM128 TMEM139 TMEM145 TMEM154 TMEM156 TMEM164 TMEM168 TMEM17 TMEM178A TMEM184A TMEM190 TMEM200B TMEM212 TMEM213 TMEM229A TMEM236 TMEM238 TMEM255B TMEM260 TMEM267 TMEM35B TMEM38B TMEM52 TMEM62 TMEM63A TMEM79 TMEM8B TMF1 TMLHE TMPO TMPRSS11F TMPRSS15 TMSB10 TMX4 TNFAIP3 TNFRSF10C TNFRSF13C TNFRSF8 TNFSF12-TNFSF13 TNFSF15 TOGARAM1 TOGARAM2 TOM1L2 TOMM70 TOPBP1 TP73 TPK1 TPM2 TPM4 TPP2 TPPP2 TPSAB1 TRADD TRAF3 TRAF7 TRAP1 TRAPPC9 TRARG1 TRDN TREM1 TREML4 TRH TRIM28 TRIM40 TRIM54 TRIM6 TRIP4 TRMT10B TRMT2A TRMT61A TRMU TSACC TSC22D3 TSNAXIP1 TSPY8 TSPYL6 TSSK6 TTC14 TTC16 TTC3 TTC33 TTC39A TTC7B TTC9B TTLL10 TTLL2 TUBA8 TUBD1 TUFM TWIST2 TXN TXNDC15 TYMS TYSND1 UBAP1 UBE2D3 UBE2E3 UBE2H UBE2N UBE2V1 UBE2Z UBL3 UBL4A UBL7 UBR1 UBR4 UBTD1 UBXN2A UBXN8 UCHL3 UGGT1 UGT1A9 UGT2A2 UGT2B15 UGT3A1 UHMK1 UNC79 UNK UPF2 UPF3B UPP2 UPRT UQCRFS1 URGCP-MRPS24 URM1 UROC1 USE1 USF1 USP16 USP17L15 USP17L22 USP17L30 USP17L8 USP20 USP22 USP36 USP43 USP47 USP53 USP54 UTP6 UVRAG VASH1 VAT1L VAV2 VCX3B VDR VEGFB VIPR2 VMA22 VNN1 VOPP1 VPS26A VPS4A VPS52 VPS72 VPS8 VSIR VSTM2A VSTM5 VSX1 VWA8 WASF3 WDPCP WDR12 WDR13 WDR19 WDR36 WDR37 WDR41 WDR54 WDR59 WDR73 WDR91 WFDC1 WFDC13 WFDC6 WIPF1 WIPF2 WNT8A WRAP53 WSCD2 WWC2 WWC3 XAGE1B XAGE3 XCR1 XK XKR7 XKRX XRCC3 YBEY YDJC YES1 YIF1A YKT6 YPEL2 ZBTB2 ZBTB38 ZBTB47 ZBTB48 ZBTB6 ZC3H12C ZCCHC2 ZCCHC4 ZCCHC8 ZCCHC9 ZCWPW2 ZDBF2 ZDHHC15 ZDHHC18 ZDHHC7 ZDHHC9 ZFAT ZFP41 ZFP62 ZFP64 ZFP82 ZFPM1 ZFY ZGPAT ZMIZ2 ZMYM4 ZMYND15 ZNF117 ZNF154 ZNF160 ZNF180 ZNF207 ZNF211 ZNF214 ZNF230 ZNF236 ZNF25 ZNF260 ZNF280C ZNF280D ZNF296 ZNF3 ZNF304 ZNF320 ZNF324B ZNF347 ZNF358 ZNF385A ZNF397 ZNF398 ZNF423 ZNF429 ZNF444 ZNF446 ZNF449 ZNF467 ZNF485 ZNF497 ZNF517 ZNF518B ZNF528 ZNF560 ZNF561 ZNF562 ZNF566 ZNF589 ZNF592 ZNF600 ZNF605 ZNF606 ZNF607 ZNF609 ZNF616 ZNF624 ZNF625 ZNF630 ZNF638 ZNF660 ZNF662 ZNF671 ZNF679 ZNF695 ZNF696 ZNF700 ZNF705D ZNF709 ZNF729 ZNF735 ZNF737 ZNF76 ZNF765 ZNF783 ZNF816-ZNF321P ZNF860 ZNF862 ZNF90 ZNF98 ZNRF2 ZP2 ZP3 ZP4 ZSCAN31 ZSCAN9 ZZEF1 ZZZ3
Column: ADVS-9-2104979-s005.xlsx-Tabelle1-Unnamed_0
Caption: of 2715 gene candidates (for details, see Experimental Section and Figure S6 and Table **S2**)  Supplemental Table 2a  Click here for additional data file

Paper: PMC9165502
